Paper: PMC7131892 (part 46 of 222)
Gene lists read by software from the paper's tables and supplementary files (Rummagene). Names were converted to human gene symbols, whatever the organism studied; row order is not kept.

Column: NIHMS1554664-supplement-Sup_DataSet_5.xlsx-GO_AD-Unnamed_195
Caption: top of the list by performing an incremental enrichment analysis (Methods, see Supplementary Data 4–**5**)  Supplementary Data 5 Gene ontologies of brain disorder risk genes based on cMAGMA
Genes (17): CDT1, EEF2, EMP2, FOXA2, HASPIN, KLHL21, MALT1, MR1, PPP3CA, RILPL1, SYCP1, TBC1D28, TMCC1, TSPAN8, TWSG1, UBXN2B, WNT4

Column: NIHMS1554664-supplement-Sup_DataSet_5.xlsx-GO_AD-Unnamed_196
Caption: top of the list by performing an incremental enrichment analysis (Methods, see Supplementary Data 4–**5**)  Supplementary Data 5 Gene ontologies of brain disorder risk genes based on cMAGMA
Genes (17): CHAF1A, CLEC7A, DAB2, DLL4, EPS15L1, IL23R, MKKS, MXRA8, PSG3, RAB6C, RB1, RNF213, RPL14, RRS1, SRGAP3, SRR, TOP1

Column: NIHMS1554664-supplement-Sup_DataSet_5.xlsx-GO_AD-Unnamed_197
Caption: top of the list by performing an incremental enrichment analysis (Methods, see Supplementary Data 4–**5**)  Supplementary Data 5 Gene ontologies of brain disorder risk genes based on cMAGMA
Genes (17): ALDH1A2, C1QTNF1, CENPW, DCAF16, E4F1, EXOC3L1, ING2, MACF1, MAX, MUCL1, NF1, PSG1, RPS26, SCN3A, STMND1, TSSK4, VCAM1

Column: NIHMS1554664-supplement-Sup_DataSet_5.xlsx-GO_AD-Unnamed_198
Caption: top of the list by performing an incremental enrichment analysis (Methods, see Supplementary Data 4–**5**)  Supplementary Data 5 Gene ontologies of brain disorder risk genes based on cMAGMA
Genes (17): ARHGEF12, BECN1, CD8A, ESR2, FSTL1, H3C14, ING5, KCTD13, KLK14, NCSTN, PAICS, PSG2, RASGRP1, RBM14, RCC2, RPL37A, STAT3

Column: NIHMS1554664-supplement-Sup_DataSet_5.xlsx-GO_AD-Unnamed_199
Caption: top of the list by performing an incremental enrichment analysis (Methods, see Supplementary Data 4–**5**)  Supplementary Data 5 Gene ontologies of brain disorder risk genes based on cMAGMA
Genes (16): AJUBA, CHMP1B, GTF2A2, H2BC18, IGFBP7, INPP5D, KCNJ16, KDR, MYO1C, NRXN1, PRKCG, PSG11, RFWD3, SLAMF6, SLC22A1, SRGAP1

Column: NIHMS1554664-supplement-Sup_DataSet_5.xlsx-GO_AD-Unnamed_200
Caption: top of the list by performing an incremental enrichment analysis (Methods, see Supplementary Data 4–**5**)  Supplementary Data 5 Gene ontologies of brain disorder risk genes based on cMAGMA
Genes (16): ATG14, CDC42EP1, CRTC3, EXOC3, FEN1, FOXA1, H3C15, MAP2K1, PRKCA, PSG4, RPL12, SHMT1, STT3B, TBC1D9B, TIPE2, TLR10

Column: NIHMS1554664-supplement-Sup_DataSet_5.xlsx-GO_AD-Unnamed_201
Caption: top of the list by performing an incremental enrichment analysis (Methods, see Supplementary Data 4–**5**)  Supplementary Data 5 Gene ontologies of brain disorder risk genes based on cMAGMA
Genes (16): ALB, CHTF8, IHH, MYO1B, NAP1L4, NLRC5, PGM5, PLA2G4B, RPL23A, SCRIB, SIPA1L1, TLR1, TNNI3, TRIM72, WDR24, ZNF354A

Column: NIHMS1554664-supplement-Sup_DataSet_5.xlsx-GO_AD-Unnamed_202
Caption: top of the list by performing an incremental enrichment analysis (Methods, see Supplementary Data 4–**5**)  Supplementary Data 5 Gene ontologies of brain disorder risk genes based on cMAGMA
Genes (14): ARRB2, BBS12, CDC42SE1, COL5A1, EOMES, GET3, GRIA1, KCNA3, NECTIN2, POR, PSMD6, RTEL1, SIN3A, TLR6

Column: NIHMS1554664-supplement-Sup_DataSet_5.xlsx-GO_AD-Unnamed_203
Caption: top of the list by performing an incremental enrichment analysis (Methods, see Supplementary Data 4–**5**)  Supplementary Data 5 Gene ontologies of brain disorder risk genes based on cMAGMA
Genes (14): ARHGAP11A, ATF4, AZI2, CARD14, CENPX, FBXO40, GATA5, GNAQ, KCNA2, LIMS1, SETD2, SNX9, TCAF1, TRAF6

Column: NIHMS1554664-supplement-Sup_DataSet_5.xlsx-GO_AD-Unnamed_204
Caption: top of the list by performing an incremental enrichment analysis (Methods, see Supplementary Data 4–**5**)  Supplementary Data 5 Gene ontologies of brain disorder risk genes based on cMAGMA
Genes (14): AFDN, ARHGEF15, CDK1, CTLA4, KCNMA1, LAMA5, MIEF2, NPPA, RPL10A, TACR3, TNFRSF11A, UBXN7, VGF, XPOT

Column: NIHMS1554664-supplement-Sup_DataSet_5.xlsx-GO_AD-Unnamed_205
Caption: top of the list by performing an incremental enrichment analysis (Methods, see Supplementary Data 4–**5**)  Supplementary Data 5 Gene ontologies of brain disorder risk genes based on cMAGMA
Genes (14): ACTN4, ANKS1B, CDK1, CHML, GBA1, HAT1, ICOS, ITGAD, LPL, SETMAR, SHISA5, SIK1, SYS1, TRIM28

Column: NIHMS1554664-supplement-Sup_DataSet_5.xlsx-GO_AD-Unnamed_206
Caption: top of the list by performing an incremental enrichment analysis (Methods, see Supplementary Data 4–**5**)  Supplementary Data 5 Gene ontologies of brain disorder risk genes based on cMAGMA
Genes (14): APP, C8A, CASP3, COL5A1, DCAF13, EIF2AK4, EXOC4, FOS, IL17RA, IMPDH2, INPP5B, POLH, RACK1, TNFAIP2

Column: NIHMS1554664-supplement-Sup_DataSet_5.xlsx-GO_AD-Unnamed_207
Caption: top of the list by performing an incremental enrichment analysis (Methods, see Supplementary Data 4–**5**)  Supplementary Data 5 Gene ontologies of brain disorder risk genes based on cMAGMA
Genes (14): AGAP6, AKT1, ALDH1A2, AQP11, CACNA1D, DEFB114, DYNC2H1, ESCO2, KRT83, LRR1, PAK4, RARA, RPS29, SYK

Column: NIHMS1554664-supplement-Sup_DataSet_5.xlsx-GO_AD-Unnamed_208
Caption: top of the list by performing an incremental enrichment analysis (Methods, see Supplementary Data 4–**5**)  Supplementary Data 5 Gene ontologies of brain disorder risk genes based on cMAGMA
Genes (14): GRSF1, IFT140, KBTBD6, KCNG2, LAMA5, LDLRAP1, METTL3, MYOD1, NLRP12, PEX26, RRM2, RSL1D1, TBC1D8, UBE2N

Column: NIHMS1554664-supplement-Sup_DataSet_5.xlsx-GO_AD-Unnamed_209
Caption: top of the list by performing an incremental enrichment analysis (Methods, see Supplementary Data 4–**5**)  Supplementary Data 5 Gene ontologies of brain disorder risk genes based on cMAGMA
Genes (14): ARHGEF16, BCL2, CARM1, CDKN2D, IPO7, ITGB4, KCNB1, KCTD12, PENK, PSMC3, RAG1, RELN, RNASEH1, VAMP2

Column: NIHMS1554664-supplement-Sup_DataSet_5.xlsx-GO_AD-Unnamed_210
Caption: top of the list by performing an incremental enrichment analysis (Methods, see Supplementary Data 4–**5**)  Supplementary Data 5 Gene ontologies of brain disorder risk genes based on cMAGMA
Genes (14): ARHGAP19, CADM1, DAD1, EPS8L1, FBN1, FCER1G, LMO1, PEX14, POM121, PTEN, SHARPIN, SLFN11, STARD13, UBA52

Column: NIHMS1554664-supplement-Sup_DataSet_5.xlsx-GO_AD-Unnamed_211
Caption: top of the list by performing an incremental enrichment analysis (Methods, see Supplementary Data 4–**5**)  Supplementary Data 5 Gene ontologies of brain disorder risk genes based on cMAGMA
Genes (14): BCL10, CLEC4E, DCTPP1, IFT70B, KCNE2, KRAS, LDLR, LILRB2, MUS81, PRNP, RPL41, SENP8, SIPA1, STING1

Column: NIHMS1554664-supplement-Sup_DataSet_5.xlsx-GO_AD-Unnamed_212
Caption: top of the list by performing an incremental enrichment analysis (Methods, see Supplementary Data 4–**5**)  Supplementary Data 5 Gene ontologies of brain disorder risk genes based on cMAGMA
Genes (14): APOE, ARL2, CALM3, CLEC4D, COPS2, GFAP, IFT70A, KAT5, KCTD4, MICAL2, RELA, RPS28, TAFA3, XCL1

Column: NIHMS1554664-supplement-Sup_DataSet_5.xlsx-GO_AD-Unnamed_213
Caption: top of the list by performing an incremental enrichment analysis (Methods, see Supplementary Data 4–**5**)  Supplementary Data 5 Gene ontologies of brain disorder risk genes based on cMAGMA
Genes (14): ARHGAP8, B2M, CUL5, DAG1, DNAJB1, DNM3, EPO, EXO1, GET4, ITGB2, KCTD2, MUC6, S100A8, WNT2B

Column: NIHMS1554664-supplement-Sup_DataSet_5.xlsx-GO_AD-Unnamed_214
Caption: top of the list by performing an incremental enrichment analysis (Methods, see Supplementary Data 4–**5**)  Supplementary Data 5 Gene ontologies of brain disorder risk genes based on cMAGMA
Genes (13): ADIPOQ, ARHGDIG, CC2D1A, CD3G, CNP, FBXO22, GDF15, LIG4, MYCN, NOD2, RPS27A, SDAD1, SFTPA2

Column: NIHMS1554664-supplement-Sup_DataSet_5.xlsx-GO_AD-Unnamed_215
Caption: top of the list by performing an incremental enrichment analysis (Methods, see Supplementary Data 4–**5**)  Supplementary Data 5 Gene ontologies of brain disorder risk genes based on cMAGMA
Genes (12): ARFIP2, CLDN7, FANCD2, FN3K, HRAS, IGF2, IL6R, IRF7, MYBPC3, PGAM5, SMG5, TRPM4

Column: NIHMS1554664-supplement-Sup_DataSet_5.xlsx-GO_AD-Unnamed_216
Caption: top of the list by performing an incremental enrichment analysis (Methods, see Supplementary Data 4–**5**)  Supplementary Data 5 Gene ontologies of brain disorder risk genes based on cMAGMA
Genes (14): ASS1, ATR, CD3D, CHRNB2, EPHA5, FFAR3, HNF1A, IFT54, KCTD13, RAB8A, RAN, RGS21, RPL17, SHMT2

Column: NIHMS1554664-supplement-Sup_DataSet_5.xlsx-GO_AD-Unnamed_217
Caption: top of the list by performing an incremental enrichment analysis (Methods, see Supplementary Data 4–**5**)  Supplementary Data 5 Gene ontologies of brain disorder risk genes based on cMAGMA
Genes (12): ANGPTL3, ANKRD6, ATR, DDB1, GRIN2C, HEXIM1, KCNA4, MZT1, NFKBID, NFKBIE, SESN2, UCP3

Column: NIHMS1554664-supplement-Sup_DataSet_5.xlsx-GO_AD-Unnamed_218
Caption: top of the list by performing an incremental enrichment analysis (Methods, see Supplementary Data 4–**5**)  Supplementary Data 5 Gene ontologies of brain disorder risk genes based on cMAGMA
Genes (12): CARD9, CENPS, COPS6, EPHA7, KCNB2, MTDH, PYY, SARNP, SHANK1, SLC14A2, TMIGD2, UCP2

Column: NIHMS1554664-supplement-Sup_DataSet_5.xlsx-GO_AD-Unnamed_219
Caption: top of the list by performing an incremental enrichment analysis (Methods, see Supplementary Data 4–**5**)  Supplementary Data 5 Gene ontologies of brain disorder risk genes based on cMAGMA
Genes (12): CCNE2, CD300A, CDKN2A, COX4I1, EXOC3L4, FOXG1, HEY2, KCTD16, KCTD6, MPRIP, SHANK2, TREML4

Column: NIHMS1554664-supplement-Sup_DataSet_5.xlsx-GO_AD-Unnamed_220
Caption: top of the list by performing an incremental enrichment analysis (Methods, see Supplementary Data 4–**5**)  Supplementary Data 5 Gene ontologies of brain disorder risk genes based on cMAGMA
Genes (12): ATG4B, CTNNB1, GNG3, KCNJ12, MDM2, PLSCR1, POLD4, RNPS1, SLC34A1, TCF7L2, TRPC4, TYMS

Column: NIHMS1554664-supplement-Sup_DataSet_5.xlsx-GO_AD-Unnamed_221
Caption: top of the list by performing an incremental enrichment analysis (Methods, see Supplementary Data 4–**5**)  Supplementary Data 5 Gene ontologies of brain disorder risk genes based on cMAGMA
Genes (12): AGT, ALDH1A3, FADD, FEM1B, LRRC38, NUP62, PAWR, PPRC1, RMI2, SWAP70, TBC1D5, ZP3

Column: NIHMS1554664-supplement-Sup_DataSet_5.xlsx-GO_AD-Unnamed_222
Caption: top of the list by performing an incremental enrichment analysis (Methods, see Supplementary Data 4–**5**)  Supplementary Data 5 Gene ontologies of brain disorder risk genes based on cMAGMA
Genes (12): ATAD5, ATL3, DYNLT2B, EGLN1, G6PC1, IL23R, JUN, LRRK2, NUMB, PCSK9, RHOH, RPS3

Column: NIHMS1554664-supplement-Sup_DataSet_5.xlsx-GO_AD-Unnamed_223
Caption: top of the list by performing an incremental enrichment analysis (Methods, see Supplementary Data 4–**5**)  Supplementary Data 5 Gene ontologies of brain disorder risk genes based on cMAGMA
Genes (12): COMMD7, GRB2, HSF1, KCNT2, LDHA, POLE, RARA, S100A14, SDC2, STAT3, VAMP2, WNT10A

Column: NIHMS1554664-supplement-Sup_DataSet_5.xlsx-GO_AD-Unnamed_224
Caption: top of the list by performing an incremental enrichment analysis (Methods, see Supplementary Data 4–**5**)  Supplementary Data 5 Gene ontologies of brain disorder risk genes based on cMAGMA
Genes (12): ARGLU1, CALHM1, CCDC8, CHSY1, CTC1, EIF6, HMGA2, HMGB1, IL7R, SPRY2, TOP3A, VCAM1

Column: NIHMS1554664-supplement-Sup_DataSet_5.xlsx-GO_AD-Unnamed_225
Caption: top of the list by performing an incremental enrichment analysis (Methods, see Supplementary Data 4–**5**)  Supplementary Data 5 Gene ontologies of brain disorder risk genes based on cMAGMA
Genes (12): ADAMTS8, ARID5B, AURKB, DYNLL2, GPS1, NCSTN, PPARG, PRELID1, RXRA, SETDB2, XRCC6, ZBTB38

Column: NIHMS1554664-supplement-Sup_DataSet_5.xlsx-GO_AD-Unnamed_226
Caption: top of the list by performing an incremental enrichment analysis (Methods, see Supplementary Data 4–**5**)  Supplementary Data 5 Gene ontologies of brain disorder risk genes based on cMAGMA
Genes (11): ANXA1, CALR, CRTAP, JUN, LRRC52, P2RX2, PLCG2, RAC1, RRP8, SOCS6, TIRAP

Column: NIHMS1554664-supplement-Sup_DataSet_5.xlsx-GO_AD-Unnamed_227
Caption: top of the list by performing an incremental enrichment analysis (Methods, see Supplementary Data 4–**5**)  Supplementary Data 5 Gene ontologies of brain disorder risk genes based on cMAGMA
Genes (11): CARD11, CCM2, CDH2, CEMIP2, CIITA, GEN1, IL18, KCNF1, KCTD21, PRKAA1, SOCS5

Column: NIHMS1554664-supplement-Sup_DataSet_5.xlsx-GO_AD-Unnamed_228
Caption: top of the list by performing an incremental enrichment analysis (Methods, see Supplementary Data 4–**5**)  Supplementary Data 5 Gene ontologies of brain disorder risk genes based on cMAGMA
Genes (11): CHD7, KCNJ3, MCMDC2, MYBBP1A, NKX2-1, P2RX4, PENK, SOCS6, TRPV1, UBC, UNC13B

Column: NIHMS1554664-supplement-Sup_DataSet_5.xlsx-GO_AD-Unnamed_229
Caption: top of the list by performing an incremental enrichment analysis (Methods, see Supplementary Data 4–**5**)  Supplementary Data 5 Gene ontologies of brain disorder risk genes based on cMAGMA
Genes (11): ABAT, ANXA6, FER, GATA4, PCNA, PTGER4, RMI1, SGCB, SOCS5, SUCNR1, TES

Column: NIHMS1554664-supplement-Sup_DataSet_5.xlsx-GO_AD-Unnamed_230
Caption: top of the list by performing an incremental enrichment analysis (Methods, see Supplementary Data 4–**5**)  Supplementary Data 5 Gene ontologies of brain disorder risk genes based on cMAGMA
Genes (11): BLM, CHEK2, CTC1, ESCO2, FLNB, IL10, NMUR2, PIK3CD, POU4F2, RAET1G, TGFBR2

Column: NIHMS1554664-supplement-Sup_DataSet_5.xlsx-GO_AD-Unnamed_231
Caption: top of the list by performing an incremental enrichment analysis (Methods, see Supplementary Data 4–**5**)  Supplementary Data 5 Gene ontologies of brain disorder risk genes based on cMAGMA
Genes (11): ADAM8, BCL2, FGG, GINS3, KLF4, LCP1, LGR4, NPY2R, PEMT, SLC22A6, TRAT1

Column: NIHMS1554664-supplement-Sup_DataSet_5.xlsx-GO_AD-Unnamed_232
Caption: top of the list by performing an incremental enrichment analysis (Methods, see Supplementary Data 4–**5**)  Supplementary Data 5 Gene ontologies of brain disorder risk genes based on cMAGMA
Genes (11): CTPS1, ENPP7, FGA, GPNMB, ITGA2, KRT16, MUC12, PIK3C2B, PLN, SAV1, TOR1A

Column: NIHMS1554664-supplement-Sup_DataSet_5.xlsx-GO_AD-Unnamed_233
Caption: top of the list by performing an incremental enrichment analysis (Methods, see Supplementary Data 4–**5**)  Supplementary Data 5 Gene ontologies of brain disorder risk genes based on cMAGMA
Genes (11): BZW2, CASP3, CHEK2, CLEC6A, CTSV, FBXL14, IFNB1, KCNRG, KRT14, POSTN, POU4F1

Column: NIHMS1554664-supplement-Sup_DataSet_5.xlsx-GO_AD-Unnamed_234
Caption: top of the list by performing an incremental enrichment analysis (Methods, see Supplementary Data 4–**5**)  Supplementary Data 5 Gene ontologies of brain disorder risk genes based on cMAGMA
Genes (11): CD247, DBNL, FBXW10, HELT, JMY, LARS1, MYC, NRAS, PRNP, STXBP5, TOP1MT

Column: NIHMS1554664-supplement-Sup_DataSet_5.xlsx-GO_AD-Unnamed_235
Caption: top of the list by performing an incremental enrichment analysis (Methods, see Supplementary Data 4–**5**)  Supplementary Data 5 Gene ontologies of brain disorder risk genes based on cMAGMA
Genes (11): ADGRF1, CD3E, CD8B, CHUK, CIB2, EIF2S1, FAF1, H2AX, HCN1, SCG2, TFAP2A

Column: NIHMS1554664-supplement-Sup_DataSet_5.xlsx-GO_AD-Unnamed_236
Caption: top of the list by performing an incremental enrichment analysis (Methods, see Supplementary Data 4–**5**)  Supplementary Data 5 Gene ontologies of brain disorder risk genes based on cMAGMA
Genes (11): CEBPG, GCM1, GYPC, KLRK1, LAMB2, MALT1, MBD2, PRELP, PURA, SYK, TGM2

Column: NIHMS1554664-supplement-Sup_DataSet_5.xlsx-GO_AD-Unnamed_237
Caption: top of the list by performing an incremental enrichment analysis (Methods, see Supplementary Data 4–**5**)  Supplementary Data 5 Gene ontologies of brain disorder risk genes based on cMAGMA
Genes (11): ABI1, CLEC7A, COMMD1, FOXF2, GJB2, LRRK2, NAP1L1, OTULIN, RACK1, TSHB, UBA52

Column: NIHMS1554664-supplement-Sup_DataSet_5.xlsx-GO_AD-Unnamed_238
Caption: top of the list by performing an incremental enrichment analysis (Methods, see Supplementary Data 4–**5**)  Supplementary Data 5 Gene ontologies of brain disorder risk genes based on cMAGMA
Genes (11): APOD, FANCM, GPX3, IRGM, NIBAN2, PSMD1, RASGRP1, RET, SULF1, WNT2B, WNT3A

Column: NIHMS1554664-supplement-Sup_DataSet_5.xlsx-GO_AD-Unnamed_239
Caption: top of the list by performing an incremental enrichment analysis (Methods, see Supplementary Data 4–**5**)  Supplementary Data 5 Gene ontologies of brain disorder risk genes based on cMAGMA
Genes (11): CACNB2, CCR9, DAB2IP, KCTD11, LITAF, PPARGC1B, RAB1B, SLC38A2, SLX4, TLR9, YAP1

Column: NIHMS1554664-supplement-Sup_DataSet_5.xlsx-GO_AD-Unnamed_240
Caption: top of the list by performing an incremental enrichment analysis (Methods, see Supplementary Data 4–**5**)  Supplementary Data 5 Gene ontologies of brain disorder risk genes based on cMAGMA
Genes (11): BLM, CCN3, CD7, FBXW8, IFT172, KCNC2, KCTD7, LDHA, LILRA4, NODAL, PAX5

Column: NIHMS1554664-supplement-Sup_DataSet_5.xlsx-GO_AD-Unnamed_241
Caption: top of the list by performing an incremental enrichment analysis (Methods, see Supplementary Data 4–**5**)  Supplementary Data 5 Gene ontologies of brain disorder risk genes based on cMAGMA
Genes (11): ATG7, BRK1, IL20RB, KRTAP4-3, LILRA2, LRP8, SCN3B, SIX3, SPSB4, SPX, UBAP2

Column: NIHMS1554664-supplement-Sup_DataSet_5.xlsx-GO_AD-Unnamed_242
Caption: top of the list by performing an incremental enrichment analysis (Methods, see Supplementary Data 4–**5**)  Supplementary Data 5 Gene ontologies of brain disorder risk genes based on cMAGMA
Genes (10): B2M, DSC2, FZD1, LBX1, LONP1, MCMBP, PSMD2, TICAM2, TLN1, TRAF6

Column: NIHMS1554664-supplement-Sup_DataSet_5.xlsx-GO_AD-Unnamed_243
Caption: top of the list by performing an incremental enrichment analysis (Methods, see Supplementary Data 4–**5**)  Supplementary Data 5 Gene ontologies of brain disorder risk genes based on cMAGMA
Genes (10): CATSPER2, EME2, FGF2, KIT, MME, P2RX4, PRKDC, SART1, SDCBP, WSB2

Column: NIHMS1554664-supplement-Sup_DataSet_5.xlsx-GO_AD-Unnamed_244
Caption: top of the list by performing an incremental enrichment analysis (Methods, see Supplementary Data 4–**5**)  Supplementary Data 5 Gene ontologies of brain disorder risk genes based on cMAGMA
Genes (10): BBS7, CACNG2, FAM20C, HNRNPA1, LYN, PINK1, PRIM1, SLC30A10, TRIM29, ZNF683

Column: NIHMS1554664-supplement-Sup_DataSet_5.xlsx-GO_AD-Unnamed_245
Caption: top of the list by performing an incremental enrichment analysis (Methods, see Supplementary Data 4–**5**)  Supplementary Data 5 Gene ontologies of brain disorder risk genes based on cMAGMA
Genes (10): ADA, BAZ1A, GNGT2, ITGB2, KLHL11, LSM14A, MDM2, RDX, SHROOM3, YES1

Column: NIHMS1554664-supplement-Sup_DataSet_5.xlsx-GO_AD-Unnamed_246
Caption: top of the list by performing an incremental enrichment analysis (Methods, see Supplementary Data 4–**5**)  Supplementary Data 5 Gene ontologies of brain disorder risk genes based on cMAGMA
Genes (9): AMBN, ATG7, CD3D, EGF, GLUL, IFNW1, NCOA6, PRMT2, THBS1

Column: NIHMS1554664-supplement-Sup_DataSet_5.xlsx-GO_AD-Unnamed_247
Caption: top of the list by performing an incremental enrichment analysis (Methods, see Supplementary Data 4–**5**)  Supplementary Data 5 Gene ontologies of brain disorder risk genes based on cMAGMA
Genes (8): CIB2, CRTC2, ERO1A, FZD8, GNG8, SEC24B, VWA1, ZNF830

Column: NIHMS1554664-supplement-Sup_DataSet_5.xlsx-GO_AD-Unnamed_248
Caption: top of the list by performing an incremental enrichment analysis (Methods, see Supplementary Data 4–**5**)  Supplementary Data 5 Gene ontologies of brain disorder risk genes based on cMAGMA
Genes (9): ADAM10, BRIP1, CACNB3, LGR5, MARCHF5, PAWR, PENK, TONSL, TOP1

Column: NIHMS1554664-supplement-Sup_DataSet_5.xlsx-GO_AD-Unnamed_249
Caption: top of the list by performing an incremental enrichment analysis (Methods, see Supplementary Data 4–**5**)  Supplementary Data 5 Gene ontologies of brain disorder risk genes based on cMAGMA
Genes (9): ASB18, CTNNB1, FNBP1L, FOXN4, FUT7, GATA4, LRRC14, NT5M, NTRK1

Column: NIHMS1554664-supplement-Sup_DataSet_5.xlsx-GO_AD-Unnamed_250
Caption: top of the list by performing an incremental enrichment analysis (Methods, see Supplementary Data 4–**5**)  Supplementary Data 5 Gene ontologies of brain disorder risk genes based on cMAGMA
Genes (9): CTSV, FADD, FOXH1, GAS6, GMNC, MTOR, PDX1, RAB1A, TIGIT

Column: NIHMS1554664-supplement-Sup_DataSet_5.xlsx-GO_AD-Unnamed_251
Caption: top of the list by performing an incremental enrichment analysis (Methods, see Supplementary Data 4–**5**)  Supplementary Data 5 Gene ontologies of brain disorder risk genes based on cMAGMA
Genes (8): ACVRL1, ASB7, EMILIN1, IFNL1, KCNJ4, OPA1, PIM1, TAF6L

Column: NIHMS1554664-supplement-Sup_DataSet_5.xlsx-GO_AD-Unnamed_252
Caption: top of the list by performing an incremental enrichment analysis (Methods, see Supplementary Data 4–**5**)  Supplementary Data 5 Gene ontologies of brain disorder risk genes based on cMAGMA
Genes (9): ANXA7, CLEC4G, CLPS, FBXL7, GNG4, KRT71, RPS6KA4, TREX1, ZNF277

Column: NIHMS1554664-supplement-Sup_DataSet_5.xlsx-GO_AD-Unnamed_253
Caption: top of the list by performing an incremental enrichment analysis (Methods, see Supplementary Data 4–**5**)  Supplementary Data 5 Gene ontologies of brain disorder risk genes based on cMAGMA
Genes (9): ATIC, FGF7, IFNE, KCNV2, KLHL25, LRP5, REPIN1, SMC5, TTPA

Column: NIHMS1554664-supplement-Sup_DataSet_5.xlsx-GO_AD-Unnamed_254
Caption: top of the list by performing an incremental enrichment analysis (Methods, see Supplementary Data 4–**5**)  Supplementary Data 5 Gene ontologies of brain disorder risk genes based on cMAGMA
Genes (9): IDH1, MCIDAS, MMP7, PLPP3, PRMT6, SCN11A, TPM1, UBE2F, ZFP36L1

Column: NIHMS1554664-supplement-Sup_DataSet_5.xlsx-GO_AD-Unnamed_255
Caption: top of the list by performing an incremental enrichment analysis (Methods, see Supplementary Data 4–**5**)  Supplementary Data 5 Gene ontologies of brain disorder risk genes based on cMAGMA
Genes (9): BBS4, BTLA, CSF1, GFI1, KCNG4, MAP3K3, OLA1, RBM14, SLC37A4

Column: NIHMS1554664-supplement-Sup_DataSet_5.xlsx-GO_AD-Unnamed_256
Caption: top of the list by performing an incremental enrichment analysis (Methods, see Supplementary Data 4–**5**)  Supplementary Data 5 Gene ontologies of brain disorder risk genes based on cMAGMA
Genes (9): CASP1, CENPS-CORT, HJV, IFNA10, ITGAV, KRTAP4-8, NLRP3, PML, SOCS3

Column: NIHMS1554664-supplement-Sup_DataSet_5.xlsx-GO_AD-Unnamed_257
Caption: top of the list by performing an incremental enrichment analysis (Methods, see Supplementary Data 4–**5**)  Supplementary Data 5 Gene ontologies of brain disorder risk genes based on cMAGMA
Genes (9): ABCG5, DDR2, KRT25, LILRB4, NPNT, POLG2, RAB11B, TGFB1I1, USP8

Column: NIHMS1554664-supplement-Sup_DataSet_5.xlsx-GO_AD-Unnamed_258
Caption: top of the list by performing an incremental enrichment analysis (Methods, see Supplementary Data 4–**5**)  Supplementary Data 5 Gene ontologies of brain disorder risk genes based on cMAGMA
Genes (9): KCNAB1, KRTAP4-9, NEUROD1, NKD1, NOTUM, RTEL1, TMOD3, TNFRSF4, TRPC3

Column: NIHMS1554664-supplement-Sup_DataSet_5.xlsx-GO_AD-Unnamed_259
Caption: top of the list by performing an incremental enrichment analysis (Methods, see Supplementary Data 4–**5**)  Supplementary Data 5 Gene ontologies of brain disorder risk genes based on cMAGMA
Genes (8): CHRNA5, CLTC, GABARAPL1, NUP62, P4HB, S100A9, SEMA7A, TNFRSF18

Column: NIHMS1554664-supplement-Sup_DataSet_5.xlsx-GO_AD-Unnamed_260
Caption: top of the list by performing an incremental enrichment analysis (Methods, see Supplementary Data 4–**5**)  Supplementary Data 5 Gene ontologies of brain disorder risk genes based on cMAGMA
Genes (8): DCUN1D3, FGF2, GREB1L, ITGAM, KRTAP4-7, NHEJ1, S100A12, TPH2

Column: NIHMS1554664-supplement-Sup_DataSet_5.xlsx-GO_AD-Unnamed_261
Caption: top of the list by performing an incremental enrichment analysis (Methods, see Supplementary Data 4–**5**)  Supplementary Data 5 Gene ontologies of brain disorder risk genes based on cMAGMA
Genes (8): ARRB2, ASCL1, CDH2, MIF, RNF25, USO1, WDR5, ZP3

Column: NIHMS1554664-supplement-Sup_DataSet_5.xlsx-GO_AD-Unnamed_262
Caption: top of the list by performing an incremental enrichment analysis (Methods, see Supplementary Data 4–**5**)  Supplementary Data 5 Gene ontologies of brain disorder risk genes based on cMAGMA
Genes (8): BGLAP, CCDC40, IFNA2, ITGB7, PSMD12, SGCD, SLC39A5, STK36

Column: NIHMS1554664-supplement-Sup_DataSet_5.xlsx-GO_AD-Unnamed_263
Caption: top of the list by performing an incremental enrichment analysis (Methods, see Supplementary Data 4–**5**)  Supplementary Data 5 Gene ontologies of brain disorder risk genes based on cMAGMA
Genes (8): DIAPH3, HMGB1, KCNS3, NPFF, PRKCI, PRKDC, SERPINA1, SMAD4

Column: NIHMS1554664-supplement-Sup_DataSet_5.xlsx-GO_AD-Unnamed_264
Caption: top of the list by performing an incremental enrichment analysis (Methods, see Supplementary Data 4–**5**)  Supplementary Data 5 Gene ontologies of brain disorder risk genes based on cMAGMA
Genes (7): AIM2, EPHA2, FBLN5, FBXL22, INSR, SEMA4A, TMBIM6

Column: NIHMS1554664-supplement-Sup_DataSet_5.xlsx-GO_AD-Unnamed_265
Caption: top of the list by performing an incremental enrichment analysis (Methods, see Supplementary Data 4–**5**)  Supplementary Data 5 Gene ontologies of brain disorder risk genes based on cMAGMA
Genes (7): ARHGEF19, CD55, KCNG3, KLHL9, MFGE8, NKX6-1, SSTR1

Column: NIHMS1554664-supplement-Sup_DataSet_5.xlsx-GO_AD-Unnamed_266
Caption: top of the list by performing an incremental enrichment analysis (Methods, see Supplementary Data 4–**5**)  Supplementary Data 5 Gene ontologies of brain disorder risk genes based on cMAGMA
Genes (7): BCL10, F5, HSH2D, KRT19, SORD, UNC45A, ZC3H12A

Column: NIHMS1554664-supplement-Sup_DataSet_5.xlsx-GO_AD-Unnamed_267
Caption: top of the list by performing an incremental enrichment analysis (Methods, see Supplementary Data 4–**5**)  Supplementary Data 5 Gene ontologies of brain disorder risk genes based on cMAGMA
Genes (7): BBS4, CCN1, CHML, HEYL, IQGAP1, KCND3, SPN

Column: NIHMS1554664-supplement-Sup_DataSet_5.xlsx-GO_AD-Unnamed_268
Caption: top of the list by performing an incremental enrichment analysis (Methods, see Supplementary Data 4–**5**)  Supplementary Data 5 Gene ontologies of brain disorder risk genes based on cMAGMA
Genes (7): CDH13, CYP1A1, HAND2, LCMT1, PDCD1LG2, PRKACB, RGS19

Column: NIHMS1554664-supplement-Sup_DataSet_5.xlsx-GO_AD-Unnamed_269
Caption: top of the list by performing an incremental enrichment analysis (Methods, see Supplementary Data 4–**5**)  Supplementary Data 5 Gene ontologies of brain disorder risk genes based on cMAGMA
Genes (7): CD8B, KIF13B, LMO4, MAP1LC3B, PSMB11, RPS2, TLR3

Column: NIHMS1554664-supplement-Sup_DataSet_5.xlsx-GO_AD-Unnamed_270
Caption: top of the list by performing an incremental enrichment analysis (Methods, see Supplementary Data 4–**5**)  Supplementary Data 5 Gene ontologies of brain disorder risk genes based on cMAGMA
Genes (7): BCAS3, CELSR2, CSNK1D, IFNA1, KBTBD13, NHERF4, SHH

Column: NIHMS1554664-supplement-Sup_DataSet_5.xlsx-GO_AD-Unnamed_271
Caption: top of the list by performing an incremental enrichment analysis (Methods, see Supplementary Data 4–**5**)  Supplementary Data 5 Gene ontologies of brain disorder risk genes based on cMAGMA
Genes (7): ACTA1, ADCYAP1, CARD11, FZD6, GNG12, IRGM, SH3GL1

Column: NIHMS1554664-supplement-Sup_DataSet_5.xlsx-GO_AD-Unnamed_272
Caption: top of the list by performing an incremental enrichment analysis (Methods, see Supplementary Data 4–**5**)  Supplementary Data 5 Gene ontologies of brain disorder risk genes based on cMAGMA
Genes (7): ASB14, OSR1, PNP, SCYL1, SNTG2, SYK, TP53

Column: NIHMS1554664-supplement-Sup_DataSet_5.xlsx-GO_AD-Unnamed_273
Caption: top of the list by performing an incremental enrichment analysis (Methods, see Supplementary Data 4–**5**)  Supplementary Data 5 Gene ontologies of brain disorder risk genes based on cMAGMA
Genes (7): CD3E, GDF7, KLHL41, PSMB6, RPTOR, TAF3, TLR1

Column: NIHMS1554664-supplement-Sup_DataSet_5.xlsx-GO_AD-Unnamed_274
Caption: top of the list by performing an incremental enrichment analysis (Methods, see Supplementary Data 4–**5**)  Supplementary Data 5 Gene ontologies of brain disorder risk genes based on cMAGMA
Genes (7): CR1, EPHA2, KCTD7, PHLDB2, PMAIP1, PRDX3, TLR6

Column: NIHMS1554664-supplement-Sup_DataSet_5.xlsx-GO_AD-Unnamed_275
Caption: top of the list by performing an incremental enrichment analysis (Methods, see Supplementary Data 4–**5**)  Supplementary Data 5 Gene ontologies of brain disorder risk genes based on cMAGMA
Genes (7): BTRC, CHRNA9, EFHD2, FBXO17, MAFB, SLIT2, SOD1
